Source: Rummagene, which extracts columns of genes from supplementary tables. Genes are given as human symbols even where the study used another organism, and not in the table's order.

Genes (67): ALK APP ATRX AXL BACH2 BCL2 BCL2L11 BNIP3 BRAF CASP8 CD40 CDKN2A CFLAR CYLD DIABLO DNMT1 EGFR FADD FAS FASLG FLT3 GATA3 HAT1 HDAC9 HSP90AA1 HSPA4 ID1 IDH1 IDH2 IPMK ITPK1 KLF9 LEF1 MAP3K7 MAPK8 MLKL MPG MYC MYCN OTULIN PANX1 PLK1 RIGI RIPK1 RIPK3 RNF31 SIRT1 SIRT2 SIRT3 SLC39A7 SPATA2 SQSTM1 STAT3 STUB1 TARDBP TERT TLR3 TNF TNFRSF1A TNFRSF1B TNFRSF21 TNFSF10 TRAF2 TRIM11 TSC1 USP22 ZBP1
Column: sj-xlsx-1-imr-10.1177_03000605261486721.xlsx-Sheet1-Appendix1_Source_of_Necroptosis_related_Genes

Paper: PMC13724895
